Paper: PMC11073151
Source: Rummagene, which extracts columns of genes from supplementary tables. Genes are given as human symbols even where the study used another organism, and not in the table's order.

Column: ijgm-17-1773.nxml-Table_1-Gene_Name
Genes (21): COL10A1 COL12A1 COL13A1 COL14A1 COL15A1 COL16A1 COL17A1 COL18A1 COL19A1 COL20A1 COL21A1 COL22A1 COL23A1 COL24A1 COL25A1 COL26A1 COL27A1 COL28A1 COL2A1 COL3A1 COL7A1
